Paper: PMC9273600
Gene lists read by software from the paper's tables and supplementary files (Rummagene). Names were converted to human gene symbols, whatever the organism studied; row order is not kept.

Column: 41526_2022_Article_211.nxml--Primer_name
Caption: A set of **1**  Primers’ sequence. Sequence of the primers used in the studys-XBP1u-XBP1ATF4CHOPADAM1BPEG3H2Q7NLE1MEG3ELNSCARF1UBXN10HSF5EID3NME8ZDHHC19HSPA1BGAPDH
Genes (13): NME8, GAPDH, UBXN10, SCARF1, NLE1, DDIT3, PEG3, HSF5, EID3, ZDHHC19, ATF4, HSPA1B, ELN
